Paper: PMC8655035 (part 2 of 3)
Gene lists read by software from the paper's tables and supplementary files (Rummagene). Names were converted to human gene symbols, whatever the organism studied; row order is not kept.

Column: 41467_2021_27442_MOESM5_ESM.xlsx-Supplementary_data_2-Unnamed_22
Caption: there was no evidence for GPCR mediated signalling (Supplementary Fig. 3a and Supplementary Data **2**)  Supplementary Data 2
Genes (106): ACADSB, ACAT2, ACHE, ACTB, ACTG1, ADCY9, AGPAT2, AKT1, AP2A2, AQP1, ATP5F1B, ATP6V0D1, B3GAT3, BAD, BCL6, BIRC5, BMP6, BMPR2, BUB1B, C2, C4A, CCNB1, CCND1, CDC42, COL4A5, CPB1, CREB3L1, CREB5, DAGLA, DLD, EIF4A2, EZR, F2RL1, FABP4, FCGR2C, FZD1, FZD8, GIPR, GPI, HK2, HLA-C, HRAS, HSPG2, ICAM1, IGF1R, IL11, IL1B, ILK, IRAG1, IRAK1, ITGA3, ITGA4, ITGA5, ITPR3, JUN, KLF2, LAT, LBP, LDHA, LEP, LMNA, MAML1, MAP3K5, MAPK12, MET, MRAS, MYH11, NOTCH2, NPC1, NUPR1, OAS3, OLR1, PEX2, PIK3R2, PLCB3, PLCH1, PREX1, PRKCD, PTEN, RAB3D, RAB7A, RPL7, RPS6KA2, RRAS, RUNX1, SDHC, SDHD, SERPINE1, SKP2, SMARCA2, SRC, TADA3, TGFBR2, THBS2, THY1, TLR4, TNFRSF1B, TPM2, TPM4, TSC2, UBE2E3, VASP, VEGFA, WNT5A, YWHAH, ZNF253

Column: 41467_2021_27442_MOESM5_ESM.xlsx-Supplementary_data_2-Unnamed_23
Caption: there was no evidence for GPCR mediated signalling (Supplementary Fig. 3a and Supplementary Data **2**)  Supplementary Data 2
Genes (100): ACADM, ACTB, ACTG2, AKT1, AP1B1, ATP5PO, BAD, C4B, CCL2, CDC42, CKS2, COL21A1, CREB3, CREB3L1, CREB5, CYP17A1, DTX1, DVL1, EGFR, EHHADH, ELK1, FHIT, FZD1, FZD2, GAA, GADD45B, GIPR, GLP2R, GSN, HLA-B, HMOX1, HRAS, ID3, IGF1R, IL1B, IL1R1, IL7R, IQGAP1, ITGA3, ITGA4, ITGA5, ITPR3, JUN, KLF2, KLHL9, LAT, LBP, LRRK2, MAGI1, MAPK8, MET, MMP1, MYL12B, MYLK, NDST1, NDUFA3, NDUFA9, NGF, NOTCH2, NPR1, OAS2, OPTN, OXTR, PGK1, PHYH, PIK3R1, PIK3R2, PIK3R3, PIM1, PIP5K1C, PLCB3, PLXNB2, PPP2R5B, PRKCD, PTEN, PTK2B, RAC2, RPS4Y1, RPS6KA2, RRAS, RRAS2, SCRIB, SDHD, SGK1, SMAD3, SPHK1, SRC, STEAP3, SYNJ2, TEK, TNC, TNFRSF1B, TPM1, TPM2, TUBA1C, TUBB2A, TXNRD1, UPF3A, WASHC4, ZFP36

Column: 41467_2021_27442_MOESM5_ESM.xlsx-Supplementary_data_2-Unnamed_24
Caption: there was no evidence for GPCR mediated signalling (Supplementary Fig. 3a and Supplementary Data **2**)  Supplementary Data 2
Genes (98): ACE, ACTB, ACTG1, ADAM10, ADCY9, AGPAT1, AKT1, ANGPT4, ARPC2, ATP5F1A, ATP5F1B, ATP5PO, ATP6V0D1, BAD, BCL6, BECN1, BIRC5, CACNB3, CAMKK2, CD44, CDK1, CFI, CFL2, CHST3, COL1A1, CREB3L2, CREB5, CTNNB1, DAB2IP, DAGLA, DDX39B, DLD, DVL1, ELK1, ENAH, ENO1, FGF1, FZD1, GADD45B, GNG12, HLA-B, HLA-E, HRAS, HSP90AA1, IGF1R, IGFBP3, IL1B, IL1RAP, IL7R, ITGA3, ITPR3, JAG1, JUN, KCNE3, LAMB3, MAP2K3, MAP3K5, MCOLN1, MED16, MMP1, MYLK, NCOA3, NDUFS2, PCCB, PDE1C, PFKL, PI4K2A, PIK3R2, PIK3R3, PIM1, PIP5K1C, PLCB3, PPARA, PPP1R3B, PPP2R5D, RASAL2, RPL21, RPS6KA2, RRAS, RRAS2, RUNX1, SERPINE1, SGK2, SLC25A17, STX12, TAP1, TGFB1, TGFBR2, TLR4, TSHR, TSPO, TUBB2A, TXNRD3, UBE2H, VEGFA, WNT2, YWHAH, ZNF286A

Column: 41467_2021_27442_MOESM5_ESM.xlsx-Supplementary_data_2-Unnamed_25
Caption: there was no evidence for GPCR mediated signalling (Supplementary Fig. 3a and Supplementary Data **2**)  Supplementary Data 2
Genes (92): ACTB, ACTG1, ACVR1B, ADA, ADCY9, AKT1, ALDH1A3, ALDH6A1, ANAPC13, AP2A1, ATF6, BAD, BIRC5, C2, CACNA1E, CACNB4, CDC25B, CDC42, CLDN11, CREB3, CREB3L2, CREB5, CYTH3, DDIT4, DGKQ, DVL1, EGR2, FGF5, FLNC, FOSL1, FZD8, GABRR2, GADD45B, GNG12, GYS1, HLA-B, HLA-E, HRAS, HRH1, HS3ST3A1, ICAM1, ID3, IL11, IL1B, ILK, IRAK2, ITGA11, ITPR3, LEP, LIMK1, LMNA, MARCO, NCOA3, NDUFA9, NDUFB3, NDUFS2, NEO1, NOTCH2, OAS2, OSMR, PEX1, PIK3R1, PIK3R2, PIK3R3, PKMYT1, PLAT, PLCB3, PLOD2, PNPLA2, PPP1R3B, PRKCD, RAC2, RPP25, RPS6KA2, RPSA, RRAS2, SCARB1, SDC4, SLC2A1, SOCS2, SOCS3, SPHK1, SSH1, TCIRG1, TFE3, TGFB1, TGFBR2, TPM1, TTK, VEGFA, WNT5A, ZNF529

Column: 41467_2021_27442_MOESM5_ESM.xlsx-Supplementary_data_2-Unnamed_26
Caption: there was no evidence for GPCR mediated signalling (Supplementary Fig. 3a and Supplementary Data **2**)  Supplementary Data 2
Genes (91): ACAT2, ACTB, ACTG1, ACTN1, ACVR1B, ADCY7, ADCY9, ALDH1B1, AP2A2, AP2M1, ARSA, ATP5MC3, BAD, CALCOCO2, CCL2, CCND1, CDC16, CDK1, CHSY3, COL1A1, COL6A1, CREB3L1, CREB3L2, CREB5, DAGLA, DES, DNAJB1, DVL1, EDNRB, ENAH, F5, FCGR2C, FGF5, FZD7, FZD8, GADD45B, GAPDH, GNB4, GSDMD, GTSE1, HLA-E, HMMR, HRAS, HRH1, HSD17B4, IGFBP3, IL1B, IL1R1, INHBA, ITGA1, ITGA4, ITGA5, ITGB1, JUN, LIN9, MAD1L1, MET, MYH10, MYL4, MYL9, MYLK, NEDD4, NMUR1, NPR1, PDE3B, PFKP, PIK3R2, PLAT, PLCB3, PPARA, PPP2R2C, PRKCD, PTK2B, RAC2, RASSF1, RELT, RPL31, RRAGD, RRAS2, SFRP1, SGK1, SOCS3, SPHK1, SRC, TAP1, TGFBR2, THOC5, TSC2, UCHL1, VSIR, ZNF680

Column: 41467_2021_27442_MOESM5_ESM.xlsx-Supplementary_data_2-Unnamed_27
Caption: there was no evidence for GPCR mediated signalling (Supplementary Fig. 3a and Supplementary Data **2**)  Supplementary Data 2
Genes (83): ACTN1, AK5, AKT1, ALDH1B1, AP2A1, ATF2, ATP5F1A, ATP6V0D1, B4GALT1, BAD, BCL2L1, CD14, CD44, CDC42, CLDN11, COL1A1, CREB3, CREB3L1, CREB3L2, DAB2IP, DDIT4, DNAJC5, DSP, DTX3L, EGFR, EGR2, EIF4A3, EZH2, FGF5, FZD1, GDF6, GNAI1, GNG11, GNG12, HK2, HLA-B, HRAS, HTR2A, ICAM1, IGF1R, IL1B, IL1R1, ITGA3, ITGAV, ITPK1, ITPR3, IVD, JUN, LAT, MED12L, MRAS, MYL9, NCOA3, NDUFA8, OAS1, OAS3, PDGFA, PECR, PFKFB3, PFKL, PIK3R2, PLCB3, PLN, PTEN, PTPRB, RPL4, SDC4, SERPINE1, SKP2, SLC16A3, SMAD3, SOCS3, SPHK1, SRC, SSH1, TGFB1, TGFBR2, THBS2, TLR4, UBE4A, VASP, WNT2, ZNF766

Column: 41467_2021_27442_MOESM5_ESM.xlsx-Supplementary_data_2-Unnamed_28
Caption: there was no evidence for GPCR mediated signalling (Supplementary Fig. 3a and Supplementary Data **2**)  Supplementary Data 2
Genes (86): ACTB, ACTG1, ACTN1, ADCY5, ADCY9, AKT1S1, ANAPC13, AP1B1, AP2M1, ARPC1B, BAD, BECN1, C5AR1, CACNB3, CCL2, CD14, CDC42, CDK1, CEBPA, CHRD, COX6C, CREB3L2, CREB5, DUSP3, DVL1, EHHADH, EIF3E, ELK1, EXTL1, EZR, FGF5, FLOT1, FZD8, GADD45B, GSTM3, HADHB, HLA-B, HLA-E, HSPB1, HTR2A, ICAM1, IGF1R, INPP5K, ITGA5, ITPR3, JUN, KRT34, LAMC1, LAMC3, LEP, LSP1, MAD1L1, MAML1, MET, NDUFB3, NOTCH3, NPR1, NT5E, NTRK2, PDGFA, PFKL, PIK3R2, PKM, PLOD3, PPP1R15A, PPP2R2C, PPP2R5D, RPS4X, RRAS, RRAS2, RSPO1, SDHC, SELPLG, SESN3, SLC2A1, SLC7A1, SOCS3, SRF, SYVN1, TGFB1, TGFBR2, TIMP1, UNC5B, WNT2, ZFYVE27, ZNF577

Column: 41467_2021_27442_MOESM5_ESM.xlsx-Supplementary_data_2-Unnamed_29
Caption: there was no evidence for GPCR mediated signalling (Supplementary Fig. 3a and Supplementary Data **2**)  Supplementary Data 2
Genes (84): ACVR1B, AKT1, AP3D1, ATF2, ATP5F1B, BAD, BCL3, BMP6, CACNB3, CACNB4, CAMKK2, CD14, CD226, CDC42, COL6A1, CREB3L1, CREB3L2, CREB5, DDIT4, DGKQ, DNAJB12, EHHADH, ERG, FLNA, FZD2, FZD8, GADD45B, GNAI1, GNG12, HDAC1, HLA-A, HLA-E, HMGCL, HRAS, IL1B, IL7R, IRAK2, ITGA3, ITGAV, ITPR3, JUN, KCNMA1, KRT19, LDHA, LEP, MAPKAPK2, MRAS, NGF, NOTCH3, NPR1, NTN4, NUP188, OAS1, OAS3, P2RY12, PFKFB3, PIK3R1, PIK3R2, PIK3R3, PLOD1, PNPLA2, POLR2L, PTGS1, RAC2, RHOQ, RPL35A, RPTOR, RRAGD, SERPINE1, SLC7A5, SMAD3, SOCS3, SPHK1, SRC, TAP1, TGFB1, TGFBR2, TLR4, TSC2, UQCRC2, VCL, WWP1, XDH, ZNF480

Column: 41467_2021_27442_MOESM5_ESM.xlsx-Supplementary_data_2-Unnamed_30
Caption: there was no evidence for GPCR mediated signalling (Supplementary Fig. 3a and Supplementary Data **2**)  Supplementary Data 2
Genes (79): ACOX1, ACTB, ACTG1, ADCY7, AKT1S1, ALDOC, ARAF, ATP5MC3, CACNB4, CD86, CDC16, CDC42, CDK6, CLTB, COLGALT1, CREB3L2, CREB5, DES, EIF4EBP1, FGF5, FOXM1, GABBR2, GABRR2, GNG12, HMGCL, HRAS, ICAM1, IL11, IL1B, IL1RAP, ILK, INHBA, ITGA11, ITGA4, ITPR3, JUN, LBP, MAOB, MAP3K5, MCM5, MGLL, MRAS, NDUFA9, NDUFS3, NEDD4, NRXN3, OXTR, PAX5, PDE4C, PDGFA, PFKL, PFKP, PIK3R2, PLA2G15, PLCB3, PPP1R12C, PPP1R14A, PTEN, RAB8A, RANGAP1, RPS27A, RPS6KA4, RPTOR, SESN1, SKIL, SKP2, SOCS3, SRC, STAT6, SYVN1, TIAM1, TLR4, TNC, TNXB, TPM4, TSPO, VEGFA, WNT2, ZNF224

Column: 41467_2021_27442_MOESM5_ESM.xlsx-Supplementary_data_2-Unnamed_31
Caption: there was no evidence for GPCR mediated signalling (Supplementary Fig. 3a and Supplementary Data **2**)  Supplementary Data 2
Genes (82): ABLIM1, ACSL5, ACTB, ADCY9, AKT1, APLN, ARPC2, BCL3, BNIP3, BUB1B, CAPN2, CCL2, CCND1, CD68, CD86, CDC42, CDK1, COMP, CREB3L1, CREB3L2, CREB5, DLD, EIF4EBP2, ELK1, F2RL1, FCGR2C, FZD7, GNG11, HDAC1, HK2, HLA-A, HLA-B, HRAS, HSP90AA1, IGFBP3, IL1R1, ITPR3, KCNMA1, KMT5A, KRT16, LAMC3, LBP, MAP2K3, MAP3K5, MMP16, MRAS, MYL9, NDUFA8, NDUFB11, NGF, NOTCH3, NPR1, OAS1, OAS2, PDGFA, PIK3R2, PIM1, PLA2R1, PLCB3, PLN, PPP1R12C, RAB4A, RELN, RPTOR, SEC23A, SERPINE1, SLC27A4, SLC2A1, SMAD3, SMURF2, SYNJ2, TIAM1, TNFRSF10C, TP53, TPM4, TSPAN7, UCP1, VEGFA, WNT2, WNT5A, YAP1, ZNF43

Column: 41467_2021_27442_MOESM5_ESM.xlsx-Supplementary_data_2-Unnamed_32
Caption: there was no evidence for GPCR mediated signalling (Supplementary Fig. 3a and Supplementary Data **2**)  Supplementary Data 2
Genes (73): ACTA2, ACTB, ADCY9, AKT1, APLN, ARAF, ATP5F1A, ATP5MC1, BAD, BCKDHA, BNIP3, BOC, CCL2, CD14, CD86, CDC37, CDC42, CLNS1A, COLGALT2, COX6C, CREB5, DAB2, EIF4EBP1, ELK1, FLNB, FZD2, GADD45B, GFPT1, GLI3, GNG12, H2BC21, HLA-E, HSPG2, ICAM1, IL1B, IL32, ITGA1, ITPR3, KCNQ3, KIF23, KLF2, LAMC1, LEP, MAP2K3, MAPKAPK2, MET, MRAS, MYH9, NDUFA3, OXTR, PFKL, PFKP, PIK3R2, PRKCD, PTEN, RHOG, ROR1, RRAS, RRAS2, SEC13, SKP2, SMAD3, SRC, TAP1, TLR4, TP53, TPM2, TRPV1, VASP, VEGFA, YWHAH, ZFP36, ZNF587

Column: 41467_2021_27442_MOESM5_ESM.xlsx-Supplementary_data_2-Unnamed_33
Caption: there was no evidence for GPCR mediated signalling (Supplementary Fig. 3a and Supplementary Data **2**)  Supplementary Data 2
Genes (75): AACS, ACE, ACTA2, ACTB, ACTG1, ADCY7, AKT1, ARHGDIB, BAD, BCL2L1, CD44, CEBPA, CLDN11, COL1A1, CREB3L1, CREB3L2, CRYAB, DUSP1, EIF4EBP1, F2RL1, FASN, FLNB, FZD1, GADD45B, GM2A, GNAI1, GNG12, GPER1, HDAC1, HLA-B, HLA-C, HRAS, ICAM1, IGF1R, IL7R, ITGA4, ITGA5, JUN, KLF4, LSP1, MAP3K5, MAPKAP1, MED16, MET, MYH11, MYL9, NDUFB3, OAS2, PFKFB4, PFKP, PIK3R1, PIK3R2, PLN, PPA2, PREX1, PTEN, PTGS1, PTK2B, RRAS, SCARB1, SKP2, SMAD3, SOCS3, SRC, TEAD3, TEK, TGFBR2, THY1, TLR4, TPM2, TRIB3, UQCRC2, VEGFA, YWHAH, ZNF195

Column: 41467_2021_27442_MOESM5_ESM.xlsx-Supplementary_data_2-Unnamed_34
Caption: there was no evidence for GPCR mediated signalling (Supplementary Fig. 3a and Supplementary Data **2**)  Supplementary Data 2
Genes (64): ACTB, ACTG1, ACTG2, ADCY7, ADH4, AKT1, ALDH1B1, ANGPT4, AP4E1, ATP5MC3, BAD, CEBPA, CLTB, CREB5, CTSD, DVL1, ERO1A, FZD2, GABBR2, GDF6, GNB2, GPC1, GSTM2, H2BC5, HDAC2, HRAS, IGF1R, ITGA5, ITGA8, ITGAV, ITPR3, JUN, LEP, MET, MYH10, MYL4, MYLK, NCOA3, NDUFS3, NPR1, OAS2, OAS3, PDGFA, PLCB3, POLR2E, PPP2R5B, PRKCD, PTEN, PTK2B, SDHD, SEC13, SRF, SV2A, TGFB1, TGFBR2, TIAM1, TLR4, TNFRSF1B, TPM1, TTK, UBE2C, WNT5A, ZFP36, ZNF181

Column: 41467_2021_27442_MOESM5_ESM.xlsx-Supplementary_data_2-Unnamed_35
Caption: there was no evidence for GPCR mediated signalling (Supplementary Fig. 3a and Supplementary Data **2**)  Supplementary Data 2
Genes (62): ACTA2, ACTB, ADCY9, ADIPOQ, AKT1, ATP5PO, BAMBI, BCAT1, BCL6, BMPR2, CDC42, CLTB, COL6A1, COMP, COX17, CREB3L2, CREB5, CTSB, EIF4EBP1, GGA1, GNG12, H2AC6, HLA-B, HLA-E, HRAS, ITGA3, ITPR3, JUN, KRT14, LIMK1, MAP3K5, MAPKAPK2, MET, MYL4, MYLK, NDUFA8, NDUFB11, NOTCH2, NOTCH3, PIK3R2, PKM, PKMYT1, PPP1R12C, PPP1R3C, PPP2R2C, PRKCD, RAC2, RAMP1, SDC3, SLC2A1, SRC, TEAD4, TGFB1, THBS2, TIAM1, TRAF4, TUBA1C, UBXN6, VASP, WNT5A, WWP1, ZNF33A

Column: 41467_2021_27442_MOESM5_ESM.xlsx-Supplementary_data_2-Unnamed_36
Caption: there was no evidence for GPCR mediated signalling (Supplementary Fig. 3a and Supplementary Data **2**)  Supplementary Data 2
Genes (61): ACTB, ACTN1, ADCY9, AKT1, AOX1, ATP5MC1, BAD, BUB1B, CACNB3, CCL2, COL6A2, COX6C, CREB3L1, EIF4EBP1, EPHA2, FLOT2, FZD1, GFPT2, GNG12, HLA-C, HLA-E, HLA-F, ICAM1, IGF1R, IL1B, ITGA5, JUN, LAMB1, LIMK1, LMNB2, MANBA, MED12L, MRAS, MYBL2, MYH11, NDUFS2, NMUR1, PDGFA, PIK3R2, PKIA, PLN, PPP2R2C, PREX1, RAB31, RAC2, RAD23A, SELP, SGK1, SMAD3, SPHK1, SRF, STAR, TAP1, TGM2, TLR4, TNC, TPM1, TSC2, VEGFA, WNT5A, ZNF783

Column: 41467_2021_27442_MOESM5_ESM.xlsx-Supplementary_data_2-Unnamed_37
Caption: there was no evidence for GPCR mediated signalling (Supplementary Fig. 3a and Supplementary Data **2**)  Supplementary Data 2
Genes (57): ATP6V0C, ATP6V0E1, BCL2L1, BMPR2, CACNB4, CCNB1, CD276, CDC42, CDCA5, CREB3, CREB3L1, CREB3L2, CREB5, CTNS, CXCL12, DES, DFFA, DKK1, DVL1, EGR2, EHD2, ELK1, EPHA2, FZD8, GADD45B, HLA-B, HLA-E, HRAS, HTR2A, IL1R1, INPP5K, ITPR3, LAMB3, MYH9, NDUFA3, NR1H2, OLR1, PFKFB3, PIK3R2, PPP1R1B, PPP2R2C, RAC2, RRAS, RRAS2, RRBP1, SDHD, SEC13, SERPINE1, SGK2, SLIT3, SRC, TGFBR2, TLR4, UQCRC2, VASP, VEGFA, ZNF154

Column: 41467_2021_27442_MOESM5_ESM.xlsx-Supplementary_data_2-Unnamed_38
Caption: there was no evidence for GPCR mediated signalling (Supplementary Fig. 3a and Supplementary Data **2**)  Supplementary Data 2
Genes (54): ACTB, AGPAT2, AKT1, AKT1S1, ATP5PO, ATP6V0C, BST2, C5AR1, CD14, CDC42, COL1A1, CREB3L1, CREB3L2, CTNNB1, CTSD, EDEM1, ELK1, FLNB, FZD1, GNAI1, GNPTAB, GSN, HLA-E, HRAS, ICAM1, IGF1R, ITGA4, JUN, MAD1L1, MAGI1, MET, MLST8, MYL9, NCOA3, NDUFS3, NOTCH3, OXTR, PFKL, PIK3R2, PLN, PPARA, PPP2R2C, RAC2, RRAS, SDC4, SIPA1, SMAD3, SRC, TGFB1, TNFRSF1B, TNXB, UCP1, VEGFA, ZNF227

Column: 41467_2021_27442_MOESM5_ESM.xlsx-Supplementary_data_2-Unnamed_39
Caption: there was no evidence for GPCR mediated signalling (Supplementary Fig. 3a and Supplementary Data **2**)  Supplementary Data 2
Genes (54): ACTB, APLN, ATP6V0C, CAMKK2, CCL2, CDK1, COX17, CREB3L1, CREB3L2, CREB5, DERL1, DVL1, EGR2, EIF4EBP2, EPN1, FZD8, GADD45B, GRB10, GYS1, HDAC2, HLA-B, HMMR, HRAS, IL1B, ITGA4, ITPR3, KLF2, LAMC1, LEP, LMNA, MET, MGLL, MLH1, NCOA3, NDUFB11, NDUFS2, NGF, OAS1, PAX5, PDGFA, PFKP, PIK3R2, PLN, PLXNA4, RASSF1, RELN, RNASEL, RRAS, SMAD3, TFAM, TGFB1, TPM1, TPP1, VASP

Column: 41467_2021_27442_MOESM5_ESM.xlsx-Supplementary_data_2-Unnamed_40
Caption: there was no evidence for GPCR mediated signalling (Supplementary Fig. 3a and Supplementary Data **2**)  Supplementary Data 2
Genes (53): ACTA2, ACTB, ACTG1, AGAP1, AGPAT1, ATP5MC1, BAD, CFL2, COL1A1, CREB3L1, CREB3L2, CREB5, CTSB, DNAH14, FZD2, FZD8, GABBR2, GABRR2, GYS1, H3-3B, HLA-E, HRAS, IL1R1, IL1RAP, ITGA8, JAG1, JUN, MAPKAPK2, MET, MLST8, MRAS, MYLK, NDUFA3, NPR1, NPRL3, NTRK2, PDGFA, PIK3R1, PIK3R2, PKN1, RAD23B, RASGRP1, RPS6KA2, RPTOR, RRAS, SLC2A1, SRF, TGFB1, TGFBR2, TSPAN7, TUBA1C, WNT2, ZNF677

Column: 41467_2021_27442_MOESM5_ESM.xlsx-Supplementary_data_2-Unnamed_41
Caption: there was no evidence for GPCR mediated signalling (Supplementary Fig. 3a and Supplementary Data **2**)  Supplementary Data 2
Genes (47): ACTN1, AKT1, APLN, ATP6V0C, BAD, BMPR2, CD86, CREB3L1, CYTH3, DCTN4, EIF4EBP1, EZR, FZD1, FZD7, FZD8, GADD45B, GNB2, GNG12, HDAC2, HK2, HRAS, ICAM1, IL7R, ITGA5, ITPR3, JUN, LEP, MAP3K5, MET, MRAS, MYL4, NPR1, PIK3R2, PLAT, PLN, PRKCD, SDC4, SDHD, SLC29A1, SMAD3, TCIRG1, TEK, TIAM1, TP53, TUBA1C, WNT2, WNT5A

Column: 41467_2021_27442_MOESM5_ESM.xlsx-Supplementary_data_2-Unnamed_42
Caption: there was no evidence for GPCR mediated signalling (Supplementary Fig. 3a and Supplementary Data **2**)  Supplementary Data 2
Genes (51): ACTB, ARFGAP1, ATP6V0D1, BAD, BCL2L1, BMPR2, BORCS8-MEF2B, CD44, CDC42, CREB3, CREB3L2, CREB5, DAB2IP, DNAH1, EPHA2, FNIP2, GADD45B, GNG12, HLA-F, HRAS, ICAM1, IGF1R, ITGA1, ITGA3, ITGA5, ITGB1, JUN, KRT34, LITAF, NGF, OXTR, PFKP, PIK3R2, PIM1, PKMYT1, PPP2R5B, RAC2, RELT, RPS6KA2, RRAS, RTN4, SCRIB, SEL1L2, SFRP1, SLC2A1, TCIRG1, TGFBR2, VSIR, WNT2, YWHAH, ZNF514

Column: 41467_2021_27442_MOESM5_ESM.xlsx-Supplementary_data_2-Unnamed_43
Caption: there was no evidence for GPCR mediated signalling (Supplementary Fig. 3a and Supplementary Data **2**)  Supplementary Data 2
Genes (44): ADCY7, ANGPT4, ATP5PO, BIRC5, BNIP3, CACNB3, CCL2, CDK1, CEBPA, CLTB, CREB3L2, CREB5, F2RL1, GNB4, GSTO2, HRAS, HSP90AA1, ICAM1, ID3, ITGAV, KCNMA1, KRT19, MAGI1, MAPKAPK2, MLST8, MYL9, NOTCH3, OAS2, PDGFA, PFKFB4, PPP1R3B, RASSF2, RUNX1, SAMHD1, SDC4, SDHC, TCIRG1, TGFB1, TGFBR2, TIAM1, TNXB, VEGFA, WNT2, ZNF226

Column: 41467_2021_27442_MOESM5_ESM.xlsx-Supplementary_data_2-Unnamed_44
Caption: there was no evidence for GPCR mediated signalling (Supplementary Fig. 3a and Supplementary Data **2**)  Supplementary Data 2
Genes (42): ACTB, ACVR1B, AKT1, ARAF, ATP5F1B, BIRC5, CCL2, CLDN11, COMP, CREB5, CTSD, EPAS1, EPHA2, ERG, FRAT1, FZD1, FZD2, GABBR2, GADD45B, GSN, HLA-F, ITGAV, ITPR3, LEP, MAP2K3, MET, NDUFS2, NEDD4, NOTCH2, PIK3R2, PPP1R3B, RAC2, RELN, RRAS, RSPO1, SCARB1, SELPLG, SOCS2, SPHK1, TGFB1, TIAM1, ZFP90

Column: 41467_2021_27442_MOESM5_ESM.xlsx-Supplementary_data_2-Unnamed_45
Caption: there was no evidence for GPCR mediated signalling (Supplementary Fig. 3a and Supplementary Data **2**)  Supplementary Data 2
Genes (45): ACTN1, ACVR1B, ATF6, ATP6V0D1, CACNB4, CD226, COL1A1, CREB3L2, CRYAB, CYP17A1, DVL1, DVL3, EGR2, EIF4EBP1, FZD8, GNB2, HDAC1, HLA-A, HRAS, IL1B, INHBA, ITGA1, ITGA4, KRT16, LAMC3, LIN9, MET, MYL9, NEDD4, NPC1, NPR1, PIK3R2, PLN, PPP2R2C, PRKCD, RAC2, RASGRP1, SCRIB, SEMA7A, SIPA1, SMURF2, SOCS3, TMSB4X, TRPV1, ZNF528

Column: 41467_2021_27442_MOESM5_ESM.xlsx-Supplementary_data_2-Unnamed_46
Caption: there was no evidence for GPCR mediated signalling (Supplementary Fig. 3a and Supplementary Data **2**)  Supplementary Data 2
Genes (37): ACTN1, ADCY9, AKT1, APOE, ARAP1, ATP6V0D1, BAD, BORCS8-MEF2B, CD44, CDC42, CLTCL1, CREB3L2, FGF2, FOSL1, GAA, GADD45B, HDAC8, HLA-A, HLA-B, HRAS, INHBA, IQGAP1, KRT18, MAP3K6, MLST8, MYLK, NPR1, NRXN3, PDGFA, PIK3R2, PLA1A, SOCS3, TGFB1, TGFBR2, TUBB2A, WNT5A, ZNF813

Column: 41467_2021_27442_MOESM5_ESM.xlsx-Supplementary_data_2-Unnamed_47
Caption: there was no evidence for GPCR mediated signalling (Supplementary Fig. 3a and Supplementary Data **2**)  Supplementary Data 2
Genes (32): ACTA2, ACTB, ADCY7, BAD, BIRC5, CAMKK2, CD86, CDC42, COL6A2, CREB3L2, DDIT4, GAPDH, H2AJ, HLA-C, HLA-E, IL13RA1, IL1R1, ITGAV, ITPR3, MAD1L1, MAP2K3, MAP3K5, MAP4K2, MCOLN1, NDUFA9, PIK3R1, PIK3R2, ROBO1, SKP2, SLC7A1, STX12, TNFRSF10C

Column: 41467_2021_27442_MOESM5_ESM.xlsx-Supplementary_data_2-Unnamed_48
Caption: there was no evidence for GPCR mediated signalling (Supplementary Fig. 3a and Supplementary Data **2**)  Supplementary Data 2
Genes (34): ADCY7, AKT1, BCR, CAMKK2, CREB3L1, DDIT4, FGF5, FLNC, FZD1, FZD2, FZD8, HLA-F, HRAS, ICAM1, IL32, JUN, MAP3K5, MARCO, MMP1, MVB12B, MYH10, PIK3R2, PLCB3, PTK2B, RASSF1, RRAGD, SEMA6C, SERPINE1, SLC2A1, SRF, TCIRG1, TGFBR2, TP53, TSC2

Column: 41467_2021_27442_MOESM5_ESM.xlsx-Supplementary_data_2-Unnamed_49
Caption: there was no evidence for GPCR mediated signalling (Supplementary Fig. 3a and Supplementary Data **2**)  Supplementary Data 2
Genes (32): ADCY5, AKT1, ARSA, ATP5F1A, CCNB1, COL6A2, CREB3L1, DVL1, FGF1, FLNC, FOXM1, HLA-B, HLA-C, HRAS, IL7R, LRRC4, MAP3K5, MRAS, NDUFA3, NGF, PIK3R2, RAC2, SDC4, SERPINE1, SKP2, TAP1, TAP2, TGFB1, THBS2, TIAM1, TLR4, TNC

Column: 41467_2021_27442_MOESM5_ESM.xlsx-Supplementary_data_2-Unnamed_50
Caption: there was no evidence for GPCR mediated signalling (Supplementary Fig. 3a and Supplementary Data **2**)  Supplementary Data 2
Genes (30): ACTB, ADAM10, AP1B1, ATP6V0D1, CACNA1E, CDK1, CREB3L1, CREB5, EFNA4, ELK1, GDF6, GNB4, GPC1, HLA-E, HRAS, IGFBP3, IRAK1, ITGA8, JUN, MAGI1, MAPK12, MMP16, MYL9, NDUFB3, OXTR, PDGFA, PIK3R2, PTK2B, RPS6KA2, THBS2

Column: 41467_2021_27442_MOESM5_ESM.xlsx-Supplementary_data_2-Unnamed_51
Caption: there was no evidence for GPCR mediated signalling (Supplementary Fig. 3a and Supplementary Data **2**)  Supplementary Data 2
Genes (29): ACTG1, AP1B1, ATF2, ATP5MC3, BAD, BMP6, C3, CREB3L2, EGFR, EHD1, GNG12, HLA-B, HRAS, IL11, IL1B, ITGA5, ITGA8, KIF23, PIK3R2, PLCB3, PLN, RAC2, SEMA3F, SGK1, TNC, TSPO, VASP, WNT2, WNT5A

Column: 41467_2021_27442_MOESM5_ESM.xlsx-Supplementary_data_2-Unnamed_52
Caption: there was no evidence for GPCR mediated signalling (Supplementary Fig. 3a and Supplementary Data **2**)  Supplementary Data 2
Genes (27): ACTB, ADCY9, AP3D1, CCL2, CDC42, CPT1B, CREB5, DDIT4, DIAPH3, EIF4EBP1, FLNA, GABBR2, GADD45B, GYS1, HLA-E, IL1B, JUN, LIMK1, NDUFA8, PDGFA, PIK3R2, PLCB3, PPARD, SEMA3A, SH3GL1, VASP, WNT2

Column: 41467_2021_27442_MOESM5_ESM.xlsx-Supplementary_data_2-Unnamed_53
Caption: there was no evidence for GPCR mediated signalling (Supplementary Fig. 3a and Supplementary Data **2**)  Supplementary Data 2
Genes (23): ACTB, ADCY9, ARAF, BCL2L1, CDK1, COX6C, CREB3L2, CREB5, CYTH3, FZD8, ITGA3, ITGA5, ITPR3, MYH10, NTRK2, PDE4C, PDGFA, PLA2G15, SRC, VEGFA, YAP1, ZFP36, ZNF516

Column: 41467_2021_27442_MOESM5_ESM.xlsx-Supplementary_data_2-Unnamed_54
Caption: there was no evidence for GPCR mediated signalling (Supplementary Fig. 3a and Supplementary Data **2**)  Supplementary Data 2
Genes (24): BAD, CCND1, CD68, CREB3L1, HLA-A, HLA-B, IL1R1, ITGAV, ITPR3, LAMB3, MAP3K5, MAPKAPK2, NOTCH2, NOTCH3, NTRK2, PLA2R1, RAC2, RRAGD, RRAS, SDHC, SRC, TGFBR2, UQCRC2, YWHAH

Column: 41467_2021_27442_MOESM5_ESM.xlsx-Supplementary_data_2-Unnamed_55
Caption: there was no evidence for GPCR mediated signalling (Supplementary Fig. 3a and Supplementary Data **2**)  Supplementary Data 2
Genes (22): AKT1, CD14, CREB3L1, ELK1, FGF5, FLNC, GADD45B, HLA-F, HPSE2, IQGAP3, ITGA5, JUN, MET, MYBL2, MYH11, NDUFAF4, NDUFS3, PIK3R2, PTEN, SLC11A1, SRF, TEAD3

Column: 41467_2021_27442_MOESM5_ESM.xlsx-Supplementary_data_2-Unnamed_56
Caption: there was no evidence for GPCR mediated signalling (Supplementary Fig. 3a and Supplementary Data **2**)  Supplementary Data 2
Genes (20): ATP5F1B, BAD, CDCA5, CYFIP2, FZD1, GPC1, HLA-C, HLA-E, HRAS, HSPB1, ITGA4, ITGA5, MRAS, MYH9, NDUFB11, PIK3R2, STK4, TAP1, TGFBR2, WNT2

Column: 41467_2021_27442_MOESM5_ESM.xlsx-Supplementary_data_2-Unnamed_57
Caption: there was no evidence for GPCR mediated signalling (Supplementary Fig. 3a and Supplementary Data **2**)  Supplementary Data 2
Genes (21): ATP5MC1, BAD, BUB1B, CD14, EGFR, EGLN1, GNG12, GSN, HLA-F, HRAS, ITGA4, NDUFA9, PDGFA, PPP2R2C, SLC7A5, SRC, TEAD4, TIAM1, TLR4, TNXB, VEGFA

Column: 41467_2021_27442_MOESM5_ESM.xlsx-Supplementary_data_2-Unnamed_58
Caption: there was no evidence for GPCR mediated signalling (Supplementary Fig. 3a and Supplementary Data **2**)  Supplementary Data 2
Genes (19): ARF1, CDC42, COL1A1, COMP, CREB3L1, DVL1, EGR2, FGF1, FLNA, GNG12, HCFC1, HLA-B, MYH2, NDUFAF1, PPP2R2C, REST, SGK1, TPM1, TPM3

Column: 41467_2021_27442_MOESM5_ESM.xlsx-Supplementary_data_2-Unnamed_59
Caption: there was no evidence for GPCR mediated signalling (Supplementary Fig. 3a and Supplementary Data **2**)  Supplementary Data 2
Genes (19): ATP5F1A, BAD, CAPZB, CREB3L2, EGFR, EPHA2, EZR, FLNA, GDF6, GNB2, GNG12, HDAC2, HLA-E, HLA-F, TAP1, TEK, TIMP3, VEGFA, ZNF25

Column: 41467_2021_27442_MOESM5_ESM.xlsx-Supplementary_data_2-Unnamed_60
Caption: there was no evidence for GPCR mediated signalling (Supplementary Fig. 3a and Supplementary Data **2**)  Supplementary Data 2
Genes (15): ACTN4, ARPC1B, BAD, BCL2L1, COX16, DDIT4, GNG12, ITGA5, ITGAV, MAP3K5, OASL, OLR1, PIK3R2, RRAS, SDHD

Column: 41467_2021_27442_MOESM5_ESM.xlsx-Supplementary_data_2-Unnamed_61
Caption: there was no evidence for GPCR mediated signalling (Supplementary Fig. 3a and Supplementary Data **2**)  Supplementary Data 2
Genes (17): ARPC1B, ATP5PO, COX18, CREB5, EPHA2, FCGR2C, IL1R1, MET, NGF, OAS3, PDGFA, PIP5K1C, PPP1R12C, STAT6, TNFRSF1B, YWHAH, ZYX

Column: 41467_2021_27442_MOESM5_ESM.xlsx-Supplementary_data_2-Unnamed_62
Caption: there was no evidence for GPCR mediated signalling (Supplementary Fig. 3a and Supplementary Data **2**)  Supplementary Data 2
Genes (17): ANGPT4, CREB5, GRK3, HLA-B, ICAM1, ITGA3, ITPR3, MAPKAPK2, MRAS, NDUFB3, NDUFS2, NTRK2, RARA, TAP1, THBS2, TIAM1, VCL
